Gene lists read by software from the paper's tables and supplementary files (Rummagene). Names were converted to human gene symbols, whatever the organism studied; row order is not kept.

Genes (1294): ZNF28 ZNF684 PAX4 KCMF1 MYT1L ELK4 ZNF331 ZNF652 ESRRG ZFP36L1 ZFHX4 NKX3-2 DMRTA2 HOXB4 PAX7 SP6 ZFHX2 HOXD10 ZNF705G HOXC9 HSFY1 TBX20 DBX1 ZNF839 OVOL1 ZNF765 ZNF23 ZBTB25 NRF1 ZSCAN2 ZNF205 ZNF571 VAX1 SALL1 MEIS2 ZNF114 ZNF705A PTF1A FOXJ3 BHLHE22 CREB3L1 AFF3 MXD3 ZNF417 ZIC1 GFI1 HOXD9 CREB3L4 FOXJ1 TSC22D4 MAFK ZNF112 ZNF614 BCL11A HOXC13 ZNF654 CREB3L3 HIVEP3 ZEB1 ZNF83 ZBTB5 ZNF449 RARB HOXA13 ZBTB7B TPRX1 ZBTB3 USF1 HOXB8 ZNF611 IRX6 PROX1 POU2F3 ZNF7 TP63 HEY1 LMX1B POU3F2 NR1H4 TP73 IRF8 SIX4 ZBTB12 RCOR2 TFAP2E DPF2 CREB5 NFE2L1 PRDM9 EGR2 ZEB2 ZNF485 ZNF77 CREB3L2 LHX6 SP5 TEAD3 TAL1 NPAS1 ELK3 ZFP2 ARX ATF3 ZNF569 SHOX2 ZBTB49 ELF4 DBX2 FOXR1 HAND2 ZNF596 ZNF474 ZNF677 BHLHE41 ZNF25 SOX5 LCORL SOX2 ZNF3 FOXH1 EN2 ZNF418 ZNF479 ZNF280C ZNF287 RREB1 JUN FOXN1 JUND ZNF547 TCFL5 ZBTB41 HIF3A GBX2 ZNF415 TCF12 PAWR OSR1 MAFF IFI16 FOXN3 WIZ ZNF311 TFAP2C NFATC2 ZSCAN10 SP3 ARHGAP35 HOXA6 ETV3 IRF5 RUNX3 RXRB MSC IKZF4 ZSCAN1 ZNF629 MLLT1 ZNF516 ATF1 MTF1 ZNF91 ZBTB2 ZNF540 TBX1 ZNF556 ZNF202 ESRRA HOXB6 ZNF621 ZNF100 ZNF233 ZIC3 FOS CIC ZBTB32 SKOR1 ZNF599 HIC2 FOXE3 ZNF574 MXD1 NKRF ZNF546 ETV7 ZNF146 SP4 ATF2 FOXG1 VENTX E2F1 ZNF341 ZNF721 DMBX1 ZNF76 NKX6-1 TCF7L2 ZNF292 ZNF433 NKX2-1 ZNF254 PLAGL2 KLF9 RFX4 ZHX2 MEIS3 ZNF875 DMRT1 MAEL CASZ1 SOX14 ZFP69B SREBF1 SOX13 BCLAF1 IRF9 DMRTC2 FOXQ1 NR1H2 STAT2 ZNF713 ZNF460 ZNF85 NR3C2 CTCFL KLF2 ZNF302 SMAD2 PAX9 ZNF354C SNAI2 STAT3 ZNF653 ZNF740 ZNF175 ZNF207 ID1 ZFP42 ZNF823 ZNF462 ZNF527 KLF16 MYOG NR4A2 SPIC ZBTB35 NR2C2 ERG ZNF587 ZNF213 LHX2 HDX ZNF526 ZNF423 MGA HMX3 FIZ1 PEG3 ZNF138 HOXD8 ZNF354B ZNF329 HOXA9 ZBTB39 ZNF419 MYBL1 PATZ1 ZBTB7A RELB REL MIER3 KLF13 ZNF577 KLF4 FOXF2 YY1 TCF7 NFATC1 SP140L NHLH1 ZNF426 CEBPZ CBFB KLF8 GZF1 HOXC11 GLI2 SP1 HES4 ZBTB20 ZNF711 HSF2 ZFP82 HBP1 BCL11B ZNF669 ZNF304 FOXD4L4 ZNF575 ZNF431 ZNF671 PRDM16 ZNF710 UNCX FOXR2 ZBTB24 ASCL2 ZNF529 ZNF697 ZNF273 ZNF558 PROX2 BBX ZNF17 FOXD4L3 MYCN ZFP28 ADNP2 GABPB1 ZFP62 MAFA NFIB ZFP30 E2F6 ZNF410 ESX1 ZNF675 ZBTB44 ZNF704 ZNF75A ZNF154 ZSCAN29 DLX2 ZBTB21 GMEB1 ZXDA GLIS1 MYNN ARNT RARG MIER1 SPDEF ELF5 ZSCAN12 GRHL2 ZBTB6 WT1 ALX4 MXI1 EMX1 TLX1 ZNF324 ZNF30 MYOD1 ZNF615 NKX2-5 ZNF530 ZNF133 SKOR2 RFX2 LBX2 ZNF124 PAX6 STAT5B FOSL1 ZNF585A ZFPM2 HOXC10 MKX ZNF620 ZNF451 ZNF296 ZBTB16 BCL6B ZNF35 CREB1 HOXA4 INSM1 ZNF503 ZKSCAN5 TCF19 ZNF182 SOX15 BMAL2 MAZ ZNF497 MEOX2 FOXN4 STAT1 KLF5 FOXN2 ESR2 PREB ZNF222 ZNF502 ZBTB47 ZNF510 SRF GATA6 RFX5 POU6F2 ZNF343 ZHX3 HINFP ZNF560 ZNF320 SNAI3 ZNF668 ZNF75D HOXD1 NHLH2 ZNF90 TRPS1 IRX4 TGIF2LX FOXF1 HOXA1 ZNF746 PRDM4 HOXD11 ESRRB RCOR1 MECOM ZNF517 EGR4 RFX7 TBX3 ZNF480 DMRT3 ZNF785 ZNF347 HESX1 ZNF396 FOXJ2 ZNF197 ZNF263 DMTF1 TCF25 FOXO4 NEUROG3 HOXD3 ZSCAN22 ZNF586 ZNF552 NPAS2 IRF7 PRRX1 ZNF43 FOXD3 KLF3 SATB2 DPF1 ETV1 ZNF563 ZNF626 TWIST1 TCF20 GRHL1 GATA5 ZNF80 ZMAT3 ZNF326 PRRX2 TBX2 SMAD9 NR6A1 BATF3 PBX2 PKNOX2 ZNF468 ZNF490 ELF3 RLF ZNF606 TBX18 RFX3 TBX5 ZNF500 JDP2 ZNF473 ZNF679 HNF4G ZSCAN26 IRX1 NR1I2 BHLHE23 ZNF236 ZNF226 ZFPM1 ZNF619 INSM2 CEBPE POU4F2 SREBF2 SIX6 RFXANK ZNF536 ZNF747 SOX18 NFATC4 TFAM ZNFX1 RCOR3 NFIA ZNF385B ZIC5 NKX6-2 ZNF557 ZBTB38 SOX3 SMAD3 GABPA ZNF648 ZNF264 GFI1B FOXP3 ZNF134 LHX8 POU3F3 ZSCAN25 BMAL1 SOX12 MNX1 ZFP37 GLIS3 HES1 GBX1 SP2 FIGLA TFAP2D ZNF573 NPAS4 BNC2 ZNF678 HLX TOE1 ZNF256 VDR KLF7 ZBTB18 ZNF672 ZNF132 ZNF33B ID3 ZNF32 EZH2 ELF1 RORC BMP2 NFIL3 ZNF501 DMRTB1 ZNF208 ZHX1 ZNF519 DLX3 EGR3 THRA KLF12 ZNF705D POU4F1 TGIF1 NEUROD6 ZNF554 ZNF141 SP9 PKNOX1 RUNX1 ZNF69 ZNF680 MEF2C ZNF169 ZNF576 ZNF700 HOXA5 ZBTB34 BATF2 HEY2 NFATC3 POU6F1 TEF PITX3 MAFB ZNF92 FOXC1 IRF1 ZNF565 ZNF251 BNC1 ZFP14 TFEB PHF20 CLOCK ZNF592 LHX4 OTX2 MLXIPL CDX2 ZFY HOXB1 TBX10 NR2F2 ZNF266 AIRE HOXB13 SRY JAZF1 HOXB9 ZKSCAN1 NR0B1 ZNF597 CREB3 ZNF195 IRF4 CBLL2 NR1D1 PROP1 HOXB2 LHX9 ZNF616 SOX7 VAX2 ZNF48 SNAI1 ETV4 ZKSCAN4 SIX5 XBP1 ZNF101 ZNF140 ZNF701 HOXC5 SHOX KLF10 ZSCAN4 ZNF12 ZNF646 TBX4 HIVEP2 DMRT2 ZBED1 IRX3 FOXL1 PRDM15 HEYL ZKSCAN3 ZNF665 FOXI1 TFDP3 STAT4 NR2C1 MIXL1 ZNF727 FOXD4L1 ZNF16 TCF15 ZNF607 USF2 ZNF160 ZNF57 EZH1 ZNF219 ZNF397 ZNF385A NR4A3 PITX2 GLI1 ZNF442 ZNF322 ZNF70 MEIS1 ONECUT1 NKX2-2 ZNF334 ZNF771 FOXD2 NFYB ZBTB10 NANOG ZNF165 FOXE1 ZBTB14 HOXD12 ZNF514 ZNF438 DPRX TEAD1 ZNF584 ZSCAN20 NR2F1 ZFP41 NKX2-3 SOX4 ONECUT3 ZNF274 CREBL2 ZNF627 ZNF644 ZNF407 ARGFX PITX1 YBX1 EGR1 MAFG ISX SP8 ZNF142 IRF2 TFEC GSX1 BACH1 TSHZ2 E2F5 ISL2 NFIX ZNF398 JUNB ZNF333 ELF2 ZNF420 ZNF79 NFIC SOHLH1 ZNF71 ZNF41 CUX2 FOXP2 ZNF561 FOSL2 ZNF284 HOXA2 ZBTB7C RORA ZIC4 UBTF KLF6 AEBP2 FOXO1 ZNF230 PDX1 ZNF562 PRDM14 RFX1 ARNT2 ERVK3-1 ZNF444 EHF CIZ1 ID2 CRX ASCL4 BCL6 HOXA11 ISL1 ZNF214 ZFP36L2 CEBPB TBX21 NOTO POU2F2 NEUROD2 RXRA SPI1 ZNF622 NFAT5 ZXDC MAX TFAP4 HSFY2 RBPJ ZBTB45 ZNF750 E2F3 RHOXF1 MYCL ZNF624 ZNF74 ZNF33A ZNF608 PHB2 ZNF703 ZNF524 ZNF600 ZNF394 ZNF280A SMAD1 ETV6 LCOR ZGLP1 IKZF2 ZBTB46 TCF4 ASCL1 CREBZF RFX8 ETS2 ZNF189 ZSCAN32 NR5A2 ZBTB40 TUB ZNF286A FOXM1 ELK1 HNF4A ZNF568 ZNF649 FOSB ATF6 ZNF567 EN1 EBF4 ZNF583 NKX2-4 TSHZ3 ZNF276 HNF1A HOXD4 ZNF559 ZNF277 ZNF135 NFE2L3 RAX2 ZNF491 ZNF280D SIX2 OSR2 MYB KLF11 BARX2 ZNF683 BARX1 UBP1 IRX2 ZNF430 TBXT ZNF19 ZNF618 ZNF708 LEF1 ZZZ3 ZNF24 NEUROG1 ZNF383 ZNF250 AR TGIF2LY ZNF275 ZNF174 SP7 HOXB3 ZNF221 PAX1 ZNF682 SALL4 PRDM10 ZIC2 GLI3 RBAK ZNF544 NOBOX GATA1 ZBTB26 ZNF121 ZNF572 ZBTB4 FOXB1 HAND1 ZNF239 GON4L FOXK2 TLX2 BATF POU4F3 NFRKB SNAPC4 LHX3 ZNF761 ZNF283 EVX2 ZNF248 ZNF496 ZSCAN23 ZNF14 BACH2 HES5 ZNF235 PBX1 TBX6 ZNF184 ZNF830 ALX3 NFKB2 NR4A1 PBX3 REST THRB ZNF687 MSX1 HES2 IRX5 FOXA3 ZNF566 OTP ZNF467 MITF ZNF664 ZNF532 SKI ZNF609 ADNP ZNF212 ZNF181 ERF TSC22D1 ZFHX3 HOXC6 ZNF470 ZNF354A HES7 TFDP1 ZNF511 ZBTB11 ZNF726 ZNF641 LYL1 HOXC8 ZNF382 PPARG ZNF580 E2F4 FOXO3 ZNF699 ZNF157 GRHL3 ZNF548 ZNF358 ZNF155 DR1 ZNF605 ZNF200 ALX1 MXD4 ZNF143 STAT6 TEAD2 ZNF337 HOXB5 ZFP91 ZNF513 SOX9 ZNF395 ASH1L TCF7L1 CDC5L MZF1 YBX3 ZNF506 PCGF6 CAMTA1 ZNF570 ZBTB1 ZNF318 ZBED4 EMX2 ATF6B HMX1 ZFP1 DRAP1 ST18 TEAD4 NR2E1 RORB ZBTB37 DDIT3 RELA PRDM2 ZFP3 MYT1 ZNF441 SCRT2 CDX4 ZNF695 PPARD LMX1A DLX6 PRDM8 ZNF300 ZNF319 ZNF66 ZNF414 NSD2 ZNF281 SP110 TSC22D3 NEUROD1 ZNF436 NKX2-6 ZNF81 RAX TBR1 CREM TFDP2 GSC ZNF317 SOX6 SOX21 FOXP1 ATF4 IKZF5 SOX30 ZNF461 MEF2A ZNF26 OLIG3 SIX3 BARHL2 ZNF18 ZNF177 MLLT3 HLF TFE3 ATF5 ZNF440 LHX5 GATA2 ATF7 ZBTB9 TFCP2L1 IKZF1 MSX2 ZNF639 DEAF1 ZNF507 NFYC TBX19 DLX5 PHOX2A ZNF628 ZNF282 MLX ZFP64 SMAD4 MLXIP POU1F1 ZNF44 PRDM6 ZBTB33 FOXL2 ZNF706 HSF4 ONECUT2 GCM1 ZFAT TFAP2B FOXI3 OTX1 SOX17 ZNF20 ETS1 ZNF148 TBX15 EBF3 SOX1 ZNF518A ZNF543 OVOL2 POU3F1 NR1H3 ZNF589 ZNF335 ZNF45 ZSCAN21 ZNF471 LEUTX ZNF425 GLIS2 ZNF696 ZNF582 RBPJL ZNF227 ZNF416 ZNF730 PGR ZNF446 KLF17 ZBTB48 ZNF681 ZNF223 ZXDB SOX8 TFAP2A VEZF1 NR2F6 ZNF93 ZNF217 POU5F1 ZNF521 ZFP57 GATA3 NR1D2 ZBTB43 MIDEAS ZSCAN5A FOXA1 ZKSCAN2 ZNF443 ZSCAN18 ZNF34 ZNF385D MEF2D CAMTA2 SALL2 HOXC12 RARA TP53 ZNF136 NKX3-1 GCM2 POU3F4 HOXC4 ZNF180 PPARA RERE ZNF384 RHOXF2 ZNF232 SMAD5 ASCL3 DACH2 ZNF749 ARID3A SOX11 ZNF99 STAT5A ZNF660 ZNF655 ZSCAN16 IKZF3 ZNF707 FEV TBX22 FOXP4 CXXC1 ZNF541 BHLHE40 ZNF729 FLI1 GSX2 ZNF549 FOXS1 HSF5 CERS3 ZNF84 ATOH7 VSX1 ZNF623 NFYA NR1I3 ZNF404 TAL2 GMEB2 FAM170A HOXD13 PAX3 ZNF366 PRDM5 ZNF365 TRERF1 AHR MEOX1 SATB1 ZNF483 ZNF777 ZNF454 ZNF593 ZNF691 VSX2 ZNF714 PAX2 SKIL ZNF211 ZNF783 ARID5B FOXD4 PAX5 ZNF37A IRF6 ZNF610 ZNF408 NRL SIM2 NFX1 TSC22D2 DRGX DMRTA1 MESP2 CDX1 BARHL1 SOX10 NR3C1 PRDM7 ZNF662 PLAGL1 TSHZ1 PLAG1 PAX8 MYBL2 PBX4 ZNF22 ZNF215 CEBPG DLX1 HMBOX1 ZNF257 MYF6 ZKSCAN8 HOXA7 PRDM12 FOXC2 NKX2-8 EBF1 ZNF445 RXRG KLF1 DLX4 MNT ZBTB8A ZNF555 ZFX ZKSCAN7 ZNF613 ZNF579 EVX1 HIC1 ZNF267 MYF5 ZNF439 NR5A1 HIF1A KLF15 BHLHA15 EOMES ZNF107 ATOH1 SIX1 TLX3 FOXA2 ZNF268 POU2F1 ZBTB17 ZNF689 NEUROD4 E2F2 GSC2 ZFP69 EPAS1 TFCP2 ZSCAN9 ZNF551 ZNF484 ETV2 PHOX2B GATA4 ZNF581 DBP HOXA3 PRDM1 MAF ZNF667 PRDM13 OLIG2 ZIK1 MYC SIM1 RUNX2 NFKB1 ZNF493 HHEX LBX1 CTCF TCF21 ESR1 HIVEP1 NFE2 ZIM3 TCF3 ZNF692 HSF1 NFE2L2 OLIG1 IRF3 GPN1 E4F1
Column: 41375_2021_1234_MOESM8_ESM.xlsx-Table_S5_census_human_TF_txt-Unnamed_0
Caption: our data with the 1391 census human sequence-specific DNA binding TFs [22] (Supplementary Table **S5**)  Supplementary Table S5

Genes (1322): ZNF2 ZNF213 HAND1 TBX1 ZFP57 PLAGL2 MNX1 HOXA1 ZNF749 EGR3 DMBX1 NHLH2 ZNF232 MXI1 ZNF77 BCLAF1 MEOX1 ZNF365 ZNF273 ZNF223 SALL4 GSX2 MYT1L ZNF467 ZNF132 MXD1 ZNF157 ZBTB33 FOXO3 HOXB6 NEUROD1 ZNF593 HSF2 RXRG ZNF875 ZFP91 HOXB5 SMAD9 ASCL1 PPARD ZNF713 MEF2D TFAP4 LHX9 ZNF277 HLX ZNF446 TGIF1 NHLH1 ISL1 ZKSCAN3 HOXA13 PKNOX2 ZNF257 CREB1 TEAD4 ZNF611 ZNF546 VENTX LMX1B ETS1 ZNF750 POU5F1 SOX14 SOX2 USF1 PAX4 CREB3L1 HOXA10 ZNF557 ZFP2 ZKSCAN7 ZNF221 RELA BCL11B SOX1 HOXA4 TSC22D4 ZNF341 ZNF626 ASCL4 PRDM5 PROP1 ZBTB3 HOXD8 ZNF99 DPF2 HOXC10 HOXD10 THRA OLIG1 CAMTA1 FIGLA ZFX PLAGL1 GATA2 ZNF615 ZFP69 ZNF41 NR2F2 NSD2 KLF3 NPAS4 EGR1 ZNF226 ZNF345 ZBTB41 RARG NR2F1 ZMAT3 TBXT MEIS2 GATA1 NFIC ZNF225 SP5 ZNF408 ZNF710 TAL2 RARA TSC22D2 NR1D2 ZNF200 FOXN1 ZNF518A PROX1 MAF HES4 ZNF480 ZNF292 ZNF280A PAX9 ZNF267 NOBOX ZNF560 MLLT3 ZNF510 FOXR1 SATB2 ZNF385D JUN TBX18 ZNF48 ZNF264 ZNF569 ELK4 ZNF667 PHOX2B ZNF433 MTF1 HNF4G HES7 ZNF319 BBX ZNF302 ZNF343 ATOH7 ZNF121 SPDEF CASZ1 HAND2 ZNF514 ZNF83 SOX10 OSR2 FOXM1 ZNF519 FOXD4L3 TFDP3 CUX2 NR2F6 E4F1 FOXL2 SOX11 BCL6 JUNB SIM2 IKZF1 KLF9 ZNF839 RORC ZNF335 ZBTB11 ZNF283 BARX2 ZNF182 TFAP2B BNC1 MAEL ZNF404 CREB3L4 HOXD3 IRX4 ISL2 ZNF75A TBX4 FOXH1 STAT1 ARID5B SOX17 VEZF1 ZFPM2 IKZF4 POU3F1 NKRF ZNF680 ZNF398 ZFPM1 SOX21 ZNF280B EOMES ZFP36L2 HES2 HESX1 ZEB2 ZNF461 DR1 TFAP2E TFCP2L1 DACH1 ZNF692 ZNF474 HINFP ZNF669 ONECUT1 ZNF334 CDX4 ZNF678 HES1 PAX1 ZNF586 NFRKB ZNF165 TBX6 TBX10 ZNF513 HOXD12 BMAL1 ZNF7 NR2C2 PAX5 ZNF217 ZBED4 TBX21 ZSCAN22 PTF1A ZNF582 ZBTB35 MITF POU4F2 TERB1 ZBTB26 ZNF26 ZNF383 ESX1 DMRTA1 ARNT2 ZNF415 BCL11A ZNF624 ZNF202 ZNF407 ZNF479 ZNF284 PRDM7 GLI2 LEUTX ZNF597 ZNF672 ZNF576 ZFHX3 RARB ZNF84 ZFP82 HEYL PRDM14 TBX5 SREBF1 GZF1 ZNF426 SNAPC4 SMAD1 SKI ESRRA POU6F1 ZNF43 NR4A2 ZNF235 ZNF570 LHX5 DACH2 FOSB ZFP64 NFIB ZSCAN31 VDR ZNF85 NKX2-4 E2F6 ZNF90 ZNF197 ZNF74 ZNF708 ZNF3 ATOH1 NEUROD4 ZNF18 ETV6 NR4A3 ZNF322 MKX ELK3 KLF11 PATZ1 MECOM ZNF92 ZNF830 ZNF700 ZNF177 GLIS1 GON4L BHLHE41 SIX3 UBP1 ZFHX2 ZNF280C ZNF347 FOXC2 TLX2 HOXB13 RCOR3 ATF4 GSC TEAD2 SALL1 MEIS3 ATF2 ZFAT FOXA2 ZNF721 HOXA11 ZNF181 ZNF549 HEY1 FOSL2 ZNF70 ELF3 GRHL3 MAFF ZNF212 DDIT3 NFATC2 TFDP2 TCF19 HOXA5 RFX2 ZBTB25 GATA6 ZSCAN2 FOXJ1 TGIF2LX KLF10 ELF1 ZNF699 ZNF620 ZNF613 ESR1 GATA4 BATF ZNF660 KLF12 ZNF595 ERG FOXR2 HIVEP1 ZNF281 ZNF251 HOXA7 LHX1 FOXE3 HMX3 DMRT3 ZIM3 SP7 ZNF501 PGR IRX5 ZKSCAN1 SOX18 ADNP ZNF146 ZFY FAM170A ZNF558 ZNF609 ARHGAP35 ESRRB IRX6 ZNF524 ZFHX4 TRERF1 EBF3 ZNF484 SHOX2 ZNF589 SPI1 SP4 ZNF503 MEF2C FOXP4 ZNF460 ZSCAN23 ZNF527 ARNT GMEB2 MGA NEUROG3 KLF4 NOTO ST18 NR6A1 SIM1 TBR1 ZBTB44 SOX7 ZNF25 POU3F3 ZNF24 ZNF394 RELB MYNN EMX2 EMX1 IRF9 ZBTB38 DRGX FOXN3 ELF2 PRDM6 RXRA SRF MYCL EGR4 KLF14 ZNF605 TSC22D3 PCGF6 INSM2 ELF4 ZNF135 TFAM NFE2 FOXJ3 YY1 ZNF12 HIC1 ZNF664 ZNF101 MYBL1 ZNF254 ZNF648 POU4F1 ELF5 IRF8 SIX1 SIX6 ZNF470 HIC2 TFCP2 FOXN4 OVOL1 CUX1 ZFP62 ID3 POU6F2 KLF16 ZNF496 GSC2 IKZF2 ZNF652 ZNF696 DEAF1 GATA5 ZNF641 CEBPA ZEB1 KLF13 ZNF572 ADNP2 ZNF32 NKX3-1 CDC5L VAX1 ZNF548 WT1 ZNF707 TRPS1 ZNF175 DLX3 HOXD11 ZNF311 MYB CXXC1 ZNF143 KCMF1 KLF7 ZNF71 ZNF687 TWIST1 ZNF304 MIER3 ATF7 TEF PRDM2 NKX6-1 ZNF526 YBX3 ASCL2 ATF6 MAFA UBTF BACH2 ZNF227 ONECUT3 ZNF705D ZNF532 ZNF10 ZNF395 ZNF583 EVX2 RFX5 TCF7L1 ZNF451 ZNF823 ZNF256 ZNF646 ZXDA NRL MESP2 ZNF410 ZSCAN25 ZBTB20 YY2 PAX2 NKX2-3 ZNF93 HOXC9 RFX4 ZNF653 MEF2A TCF20 PITX3 BATF3 OLIG3 ZNF714 PITX2 HOXB4 ZNF665 E2F5 ZNF57 ZBTB2 ZNF771 TFDP1 ZBTB37 NFIX ZBTB45 ZNF573 TCF3 MSX2 MLX PRDM9 ZNF282 ZNF610 ZNF195 ZNF320 ETS2 ZNF444 ZNF761 ZNF354C NR3C1 CIZ1 ZNF585B MYF6 ZSCAN16 CREB3L3 TP53 DMRTA2 ZNF584 NR1H3 SALL2 RAX2 ZKSCAN8 ZNF81 TSHZ3 DMTF1 SOX6 HOXB1 TSHZ2 LMX1A IRX3 ZNF618 JDP2 ZBTB48 HOXD13 HOXA3 ZNF649 NFKB2 BATF2 PREB ZSCAN9 ZNF550 ZSCAN4 HOXC5 HIVEP3 ZNF300 FOXN2 NKX3-2 LHX6 LCORL ZSCAN20 OTX1 HOXB2 ZNF19 DPF1 ZIM2 RERE TFE3 HNF1A FOSL1 ZBTB40 NPAS1 SP3 FOXB1 ZBTB22 ZNF69 ZNF706 INSM1 ZNF552 FOXC1 BHLHA15 TOE1 ZNF107 ZNF35 MYOG DMRTB1 ZNF629 SREBF2 HOXC8 IRX2 WIZ ZNF683 ZNF385A ZNF317 FOXD3 OSR1 IRX1 ZNF658 TP73 GLIS2 EGR2 HES5 ZBTB7A GABPB1 ZNF396 PAX8 ZNF486 ZFP42 ZNF275 ZNF577 ZBTB43 ZNF600 EZH1 ZBTB34 HOXC4 ZNF512 CTCFL ZNF777 BHLHE40 PAX3 ZNF500 MIER1 ZNF596 ZNF234 ZNF623 CDX2 ZBTB4 EBF1 NKX6-2 DRAP1 IRF5 NFAT5 ZNF189 REST OVOL2 ZNF329 ZFP14 ZNF79 HLF ZNF566 ZNF358 PROX2 DBX2 FOXO4 XBP1 SALL3 ZBTB10 NFE2L3 EN1 AFF3 ZNF580 ZNF568 HOXB8 ZBTB24 ZNF449 ZNF711 ZNF211 ASCL3 LCOR ZNF740 ZNF75D RORB FOXA3 ZBTB32 POU4F3 ZNF239 FOS HMX1 ZNF174 ZNF497 ZNF124 HOXB9 FOXJ2 ATF6B ETV5 ZNF134 ZNF248 PLAG1 ZNF454 RREB1 MAFK POU2F3 ZBTB14 FOXE1 CDX1 PKNOX1 IRF7 ESRRG ZSCAN29 ZNF333 ZNF442 KLF5 NRF1 HOXD9 PAX7 ZNF8 ZNF205 ZNF114 ZNF133 ZNF544 TLX3 TCFL5 ZNF654 FIZ1 FOXP2 TEAD3 PAWR NFKB1 ZNF599 TFAP2D DLX6 ZKSCAN5 NFE2L1 NFX1 STAT5B SIX5 ZNF688 ZNF155 RCOR2 PAX6 ZNF439 ZNF266 RUNX1 NEUROD2 ZIC5 RFX7 UNCX LHX4 NFATC3 ZNF141 ZNF670 ZNF180 SNAI2 RHOXF1 ZNF229 KLF6 GLI1 ZNF675 POU2F1 HOXA9 ZNF233 LEF1 KLF15 TSHZ1 PRRX2 ATF5 ZNF33B CREB3L2 SCRT2 ZIC3 ZNF419 E2F3 ETV7 ZNF554 ZNF709 ZNF541 RXRB ZNF418 ZNF142 MEF2B GBX1 CREB3 HOXD1 ZNF703 ERF FOXD4 BARHL1 DLX1 HHEX ARID3A ZNF517 CLOCK ALX3 NR5A1 SMAD2 VSX1 ZNF536 BMAL2 ZNF23 ZNF76 BCL6B ZNFX1 SEBOX DPRX ZNF507 ZNF91 MSC SHOX SKIL ZNF783 ZNF423 HOXA2 SOX9 CEBPB E2F2 GMEB1 ZNF440 PRRX1 ZNF184 OTP RUNX3 ZBED1 ZNF704 ZNF682 ZNF639 HOXB7 PBX3 SPIB POU2F2 ZNF268 ZNF516 ZNF28 DLX2 FOXQ1 DBX1 ZNF607 RCOR1 IRF1 HOXC6 ZNF587 DMRTC2 PRDM15 GCM2 NKX2-2 SPIC TCF12 HOXC12 ZNF224 STAT6 KLF1 MSX1 ZNF718 SOX30 ZNF263 ZNF668 ZBTB7C ZNF473 ZNF574 ZNF384 EHF NR1D1 PRDM8 ZNF136 ZSCAN12 ZIK1 JAZF1 ZNF579 ZSCAN10 NR2C1 ZNF274 ZFP3 FOXO1 NFIL3 ZNF483 ZNF324 SP8 ZNF366 FOXP3 FOXA1 RBAK ZFP69B HOMEZ ZBTB12 ZBTB9 ZNF606 SOX15 PRDM16 ZNF30 AIRE ZNF436 ZFP36L1 STAT3 ZBTB16 RBPJ ZFP1 CEBPE NFYB FOXD4L1 ZBTB7B ZNF608 ZSCAN5A ZNF207 ZBTB5 ZNF562 FOXS1 TUB NR2E1 ZNF530 GBX2 SIX2 NR0B1 PHF20 DBP ZNF695 ZNF276 FOXG1 JUND ASH1L VAX2 NR2E3 SOX12 ZNF485 FLI1 ZNF285 HSF1 POU1F1 KLF2 ZNF431 CAMTA2 IKZF3 ZNF169 RLF ZNF493 GLI3 RAX EBF4 CTCF ZNF337 ALX4 ZNF540 ZBTB47 GFI1 TFAP2C HBP1 ZNF154 NFE2L2 TCF4 MXD3 NKX2-5 FOXF1 CREM ZFP28 FOXI1 NFATC4 ZNF117 ZNF236 ZNF551 OTX2 RFXANK HOXB3 MAFB PRDM12 ZNF547 BACH1 LHX2 ZNF222 E2F4 BNC2 MLXIPL ZNF20 VSX2 SRY NR1I3 RORA GRHL1 MAZ NPAS2 ZNF491 BARHL2 ZNF208 SMAD5 EPAS1 ZKSCAN4 ATF1 ZNF287 DMRT2 DUXA IRF6 ZNF445 PHB2 ZNF441 ZNF746 SOX8 ZNF655 NFIA ZHX1 ZNF138 GRHL2 LHX8 YBX1 LBX1 TFEC ZNF44 ZNF585A PHOX2A TEAD1 ARGFX RFX1 ZNF331 ZNF677 FOXD2 SCRT1 TCF21 ESR2 ZNF644 IFI16 RFX3 ZNF679 TSC22D1 RUNX2 ETV3 CEBPG GABPA ZNF747 ZNF701 SKOR1 PPARG TLX1 SP2 SP110 HOXA6 ZNF462 ZNF559 KLF8 MYC LHX3 PDX1 ZNF112 ONECUT2 ZNF22 ZKSCAN2 BARX1 CBLL2 ZNF556 ZHX2 ZNF488 ZNF592 ZNF565 SOX3 NFATC1 MNT BHLHE22 TAL1 CIC PITX1 ZNF280D GSX1 ZNF622 ZNF471 ZZZ3 ELK1 NR1H4 ZBTB21 FOXK2 ZFP41 BHLHE23 ZIC1 ZNF684 AEBP2 ZNF100 HEY2 ZNF581 SOX13 CBFB MYBL2 ZBTB46 CERS3 ZNF705A TBX15 TCF25 GFI1B TBX22 EN2 PPARA ZNF350 NR4A1 NKX2-1 ZXDC ZNF691 ZNF160 ID2 TCF15 ZNF575 ZBTB39 SOX4 HOXD4 DLX5 ZNF14 PRDM10 DMRT1 TFAP2A ZSCAN21 ETV2 ZNF555 PBX2 SP1 TBX19 ZXDB ZNF382 MLXIP HOXC11 HSF5 ZNF253 TBX2 STAT4 PRDM13 CREB5 ATF3 ZNF543 CREBZF ZBTB49 IKZF5 TP63 ZNF619 ZNF414 AHR STAT5A SOX5 HOXC13 ZNF671 ZBTB17 ZIC2 ZNF627 IRF2 POU3F2 ETV4 ZBTB6 MYOD1 HNF4A ZSCAN32 STAT2 POU3F4 ZNF385B TCF7L2 MAFG MYCN ZNF80 ISX BMP2 MIXL1 ZSCAN26 USF2 AR ZNF250 FOXD4L6 THRB ZHX3 ZNF529 ZFP30 ZNF45 ZBTB1 NFYA ZNF425 GCM1 ZNF354B ALX1 ZNF616 ZNF662 DLX4 NEUROD6 IRF4 ZNF432 PBX4 HIF1A ZNF563 TFEB TPRX1 NR5A2 ZNF326 MXD4 ZSCAN18 ZNF140 GLIS3 HDX CRX ZNF219 ZNF521 NR1H2 ZNF33A SNAI3 TBX20 ZNF468 ZNF260 ID1 ETV1 FEV RHOXF2 SOHLH1 LBX2 ZNF420 ZNF230 REL ZNF697 SMAD4 ETV3L MEIS1 EZH2 ZNF215 RBPJL ZNF148 IRF3 MZF1 PBX1 MYF5 NKX2-6 TGIF2LY SATB1 ZNF511 NKX2-8 ZIC4 HSF4 ZNF296 HIVEP2 ZNF561 ZNF681 EVX1 OLIG2 NR3C2 ZNF17 MIDEAS TBX3 NANOG MAX ZSCAN1 ZNF416 ZNF16 MEOX2 ZNF567 ZBTB18 ZNF318 HNF1B SMAD3 NEUROG1 FOXL1 LYL1 ZNF214 CEBPZ ZNF286A HMBOX1 E2F1 ZNF571 HIF3A ZNF502 ZNF564 NR1I2 NFYC SIX4 ZNF689 ARX ZNF34 ZFP37 SNAI1 KLF17 SP6 PRDM4 ZNF430 ZNF37A ZNF625 MYT1 ZNF438 TCF7 FOXF2 ZNF443 ZNF354A MLLT1 ZNF417 CREBL2 ZNF490 ZNF621 PRDM1 GATA3 FOXP1 ZNF628
Column: 41375_2021_1234_MOESM8_ESM.xlsx-Table_S5_census_human_TF_txt-Unnamed_5
Caption: our data with the 1391 census human sequence-specific DNA binding TFs [22] (Supplementary Table **S5**)  Supplementary Table S5

Genes (433): ZKSCAN4 PRDM2 ZMYM5 ZNF236 PPP4R3A ZNF546 FOSL2 EP300 SIRT5 ADNP2 ZNF282 HSF5 LHX3 ELK4 LCOR MLLT1 PHB2 MLX ZNF627 HINFP ZNF281 RLF JDP2 E2F5 MIER1 ZNF544 ZBTB38 NR4A1 ZNF37A SREBF1 KDM2A ZNF383 ZBTB35 SRCAP TCFL5 ZNF318 ZNF136 TFDP1 IDH2 BMAL1 PATZ1 ALKBH3 SETD1B DNMT1 SMARCA4 ZNF132 TFEC ZNF783 ZBTB10 ZNF287 POU6F1 ZNF134 ZFP64 ZXDC ZFHX2 ESR1 ZNF696 ZNF548 ZNF567 ZNF615 KDM3A MYB KLF10 KMT2A ZNF232 ZNF341 PREB NFE2L3 ZNF319 MIER3 MIDEAS ZNF714 ZNF621 E2F3 VEZF1 TEAD2 BCL6 ATF6B TGIF1 ETV6 ZEB2 INO80 NIPBL ZBTB17 ZNF473 ZHX2 ELF1 PKNOX1 RFX3 ARID3A ZNF347 MORF4L1 KDM2B KDM5A TSC22D1 ZNF518A ZNF408 AICDA PCNA ZFP91 TSC22D2 CHD7 ZFP36L1 ZNF254 TSHZ2 MSC RAD54L TRPS1 STAT5A PRDM1 RARA SETMAR TFAP2E CHD9 ETV4 ZNF460 NFKB1 ZNF143 KDM3B ZNF326 ZNF335 TET2 AHR RFX2 STAT1 SP3 ZNF410 ZNF639 ZNF563 ZNF430 ZNF275 CHD1 FOXP4 RELB KAT7 YBX3 HDAC8 MLLT3 IRF2 ZNF300 HELLS ZNF823 HHEX NSD2 ATF5 BMAL2 RUNX3 DR1 SUV39H1 RFX7 FOS ESR2 ZNF18 LCORL EBF1 NFYA EZH2 PRDM15 HES1 PRDM8 NR1H3 ATF1 RCOR1 KLF9 FLI1 FOSB MYBL2 ZNF283 TP53BP1 SUV39H2 ZSCAN22 ZNF616 JMJD6 YY1 ZBTB34 ZNF875 ZNF451 ZBTB4 KAT2B ZNF746 KMT2E HIVEP3 ZNF93 KLF7 TFCP2 ISL2 ERF XBP1 EGR2 HIVEP1 RREB1 TCF7L2 ZNF543 ZNF699 ZNF197 SATB1 ZNF692 PRMT9 ZSCAN20 ZKSCAN2 RFXANK ZBTB14 JUND KAT6A ID2 AFF3 ZNF597 ZNF669 CREB3L4 ZNF510 BCL11A ZNF691 IKZF5 USF1 ZNF121 PAWR ATXN7 ZNF583 ZFAT ZNF140 KDM4B NCOA3 CREBL2 BATF LEF1 MAF PPARD MIXL1 MXI1 ZNF431 ZNF175 NKX3-1 ZBTB16 BRPF1 PRMT1 ZNF33B ZNF107 SMAD4 ZNF329 ELF4 TAF1 STAT6 BHLHE40 IRF9 ZBTB48 TFCP2L1 MYC PHF2 ZNF570 YBX1 EYA3 PAX5 POU2F1 ZKSCAN3 ZNF189 RBAK MGMT BPTF FOXM1 BATF2 CREM ZBTB32 ZNF267 MLXIP ZNF41 KLF6 ZFP41 ZNF483 BCLAF1 GABPA SIRT2 BATF3 DNMT3B PRDM4 SNAI3 MZF1 PRMT3 PPARA ZSCAN25 ZNF726 GFI1 EYA2 ETV3 CHD4 BRD8 SETD2 ZNF425 ZNF213 E2F1 ZNF721 HOXB4 ZNF215 TFAM ZBTB37 IRF8 CASZ1 HSF2 PHF6 ZNF257 ZNF358 IDH1 ZNF526 ZFP69B ID1 ZNF446 SMAD3 TCF3 FOXJ3 ZMAT3 MYT1 ZMYM2 KAT8 TOE1 TET1 GABPB1 ZNF407 ZNF607 ZNF264 MAFK RCOR3 ZBTB5 ZNF681 ZNF708 ZNF92 SIX5 ZNF519 ZNF609 ZNF248 NFKB2 NR2C1 DBP ZNF416 ZNF14 RUNX1 NFYC ZNF322 ZNF484 CXXC1 TP53 FOXP1 TET3 PRMT7 FOXO3 SETDB2 SKI MECP2 ZNF133 ARID5B ZNF90 HCFC2 ZNF317 CHD8 ZNF710 DRAP1 ZNF165 ZNF74 BHLHE41 KLF5 ZBTB43 ZNF703 ZFHX3 TP63 ZSCAN18 ZNF57 EGR1 KLF16 IRF1 ZNF644 ZNF384 KDM5C ZBTB1 IRF7 MBD2 GMEB2 MXD4 NR4A3 SOX4 ELF2 JMJD1C ZEB1 EGR3 ZNF85 PLAGL1 ZNF226 CREBBP ZBTB39 MEF2D PHF20 ZNF75D ZNF26 BACH1 ZBTB11 PBX4 BBX ZNF470 ZNF675 GLI1 BACH2 TTF2 TCF19 IRF4 STAT2 ETS1 SMYD4 REL TCF4 USF2 ZNF395 HBP1 JUN ZFPM1 HOXB3 ZNF292 CHD3 ZNF70 ZNF596 KMT2D KLF2 SIRT1 NR1D2 ZBTB24 BHLHA15 IFI16 SMYD2 ZNF613 ZNF174 RELA ZNF687 SETD1A ZNF418 ZNF146 ZNF79 ZNF524
Column: 41375_2021_1234_MOESM10_ESM.xlsx-List_of_TFsEEs-Unnamed_0
Caption: we identified 445 TF/EE temporally regulated genes during PCD (Fig. 3B and Supplementary Table **S7**)  Supplementary Table S7

Genes (437): KDM3A ESR1 AHR MLLT1 ZNF616 ZNF703 ZNF326 MBD2 NFKB2 ISL2 ATF5 KDM5A ZSCAN18 HINFP TP53 ESR2 CHD4 BACH2 KMT2E ZNF408 PBX4 KAT7 ZNF18 LEF1 ZNF746 NFYA MIER3 PPARA ZBTB5 MAFK BATF2 ZNF607 PRDM8 E2F3 ZNF595 ZNF335 KLF10 HOXB3 SIX5 PCNA ZNF121 ZNF383 ZNF132 HDAC8 ZNF583 PHB2 CREBBP ZNF292 IRF7 ATXN7 ZNF75D ZNF687 MLLT3 ZNF90 ZNF37A ZNF275 RCOR1 ATF6B ZNF696 REL SMYD4 SNAI3 MLX ZSCAN25 ZNF425 TP63 ZNF33B ZNF264 EBF1 TAF1 JUN MXD4 IFI16 KLF16 PRDM2 ZFHX2 CREBL2 INO80 FOXO3 PRDM15 KDM4B SETD1A NFKB1 ZNF384 TSC22D1 ZNF79 BPTF TFDP1 PAWR ZBTB16 HHEX RUNX1 ZNF691 ZNF721 SATB1 ZNF85 ZNF410 ELF2 ZNF215 HES1 HIVEP3 RBAK PRMT3 MIDEAS PATZ1 ZXDC ZBTB4 ZNF140 CXXC1 KDM2A MLXIP TTF2 SETMAR SREBF1 ZNF692 ALKBH3 STAT1 ZKSCAN3 EGR3 BHLHA15 EZH2 NFYC KLF2 ZBTB1 ETS1 ZNF358 CASZ1 KAT6A YBX3 RUNX3 ZBTB39 ZBTB14 CREM KAT8 GMEB2 EYA3 ZNF451 SUV39H1 SRCAP STAT2 IRF2 JDP2 ZNF430 CHD7 ELF4 BCL6 TET1 ZNF189 ZNF347 KMT2D HSF2 POU2F1 AICDA HSF5 SMAD3 ZNF322 BATF3 RELA BCLAF1 ZNF563 ZNF570 ID1 ZBTB32 RELB YBX1 ZNF544 ZNF329 KAT2B PHF20 SIRT2 RAD54L IRF1 ELF1 ZNF281 EGR2 KDM3B RFX7 ZNF484 KLF6 ZNF287 ZBTB24 EGR1 ZNF510 ZNF93 TFEC ZNF248 TCF19 ZFHX3 ZNF644 CHD3 BHLHE41 ZEB2 ZBTB35 BBX ZNF134 BMAL2 ZNF174 ZNF70 BMAL1 ZNF675 MIXL1 KDM2B SIRT1 ZBTB37 HIVEP1 RFX2 TET3 IRF4 ZNF319 EP300 ZNF460 SKI ZNF165 MGMT EYA2 IRF8 BRD8 ZNF407 PHF2 PRDM1 ZNF615 ZKSCAN2 FOXP1 MYC CHD8 IRF9 ETV6 ZNF669 ZMYM2 ZNF473 ZBTB17 ZNF107 FOSL2 ZNF133 ZBTB38 FOSB ZNF609 PPARD VEZF1 STAT6 SOX4 TCF7L2 ZNF546 LCORL ZNF658 MXI1 MYT1 JUND ERF TEAD2 GABPA NR1H3 MYB BATF ZNF395 ZFP64 KMT2A TFAP2E POU6F1 ZNF136 ZNF548 MORF4L1 SMYD2 HBP1 RFXANK ZNF714 ADNP2 BCL11A NCOA3 ZNF226 ETV4 ZNF875 ZBTB34 XBP1 TCF3 NR2C1 ZNF282 TSC22D2 HOXB4 KLF5 ZFP69B LCOR CHD9 PREB ZNF518A SETD2 ZNF175 TFCP2L1 ZNF283 ZNF710 DRAP1 ZBTB43 SMARCA4 NR4A1 ZMYM5 PAX5 ZMAT3 USF1 ZNF213 NIPBL ZNF470 CHD1 ZNF236 PRMT9 ZBTB11 MIER1 ZNF783 TET2 ZNF699 NFE2L3 E2F1 DNMT1 ZNF317 BRPF1 ZNF627 ZFP91 ZNF597 ZNF267 PKNOX1 SIRT5 TSHZ2 ZNF26 PLAGL1 STAT5A KDM5C ZNF446 FOXM1 GFI1 ARID3A ATF1 ZNF621 MAF ZNF596 ZNF524 DNMT3B TGIF1 ZNF483 NSD2 NR4A3 ZNF2 ZNF57 ZFP41 KLF7 ETV3 USF2 TCFL5 PRMT1 HELLS ZNF14 KLF9 TP53BP1 ZFAT IDH2 ELK4 AFF3 SMAD4 MSC RARA TFAM PRMT7 ZNF318 YY1 JMJD1C ZSCAN22 ZSCAN20 LHX3 SP3 ZNF567 NR1D2 PHF6 GABPB1 TRPS1 ZNF708 ZNF526 RLF SETDB2 ZNF418 MECP2 RREB1 PRDM4 ZNF726 ZNF341 TOE1 HCFC2 ARID5B ZNF416 IDH1 MEF2D ZNF257 ZNF197 ZNF613 DBP ZNF146 FOXP4 FLI1 JMJD6 ZNF681 ZNF639 IKZF5 SETD1B FOS TCF4 BACH1 CREB3L4 ZNF143 GLI1 TFCP2 ZFP36L1 ZKSCAN4 E2F5 ZNF254 ZNF519 ZHX2 ZNF74 FOXJ3 ZNF92 ID2 MZF1 ZBTB10 SUV39H2 HOMEZ ZNF823 RFX3 MYBL2 PPP4R3A ZEB1 ZFPM1 DR1 ZNF41 ZBTB48 ZNF543 ZNF431 ZNF232 BHLHE40 NKX3-1 ZNF300 RCOR3
Column: 41375_2021_1234_MOESM10_ESM.xlsx-List_of_TFsEEs-Unnamed_8
Caption: we identified 445 TF/EE temporally regulated genes during PCD (Fig. 3B and Supplementary Table **S7**)  Supplementary Table S7

Paper: PMC8102200 (part 1 of 6)
